Source: Rummagene, which extracts columns of genes from supplementary tables. Genes are given as human symbols even where the study used another organism, and not in the table's order.

Genes (26): ARL3, BEST1, CA4, CRX, FSCN2, GUCA1B, HK1, IMPDH1, KLHL7, NR2E3, NRL, PRPF3, PRPF31, PRPF4, PRPF8, PRPH2, RDH12, RHO, ROM1, RP1, RP9, RPE65, SEMA4A, SNRNP200, SPP2, TOPORS
Column: ddx185.nxml--Gene
Caption: Autosomal Dominant Retinitis Pigmentosa genes, localizations & functionARL3BEST1CA4CRXFSCN2GUCA1BHK1IMPDH1KLHL7NR2E3NRLPRPF3PRPF4PRPF8PRPF31PRPH2RDH12RHOROM1RP1RP9RPE65SEMA4ASNRNP200SPP2TOPORS

Paper: PMC5886474
